Paper: PMC11656926
Source: Rummagene, which extracts columns of genes from supplementary tables. Genes are given as human symbols even where the study used another organism, and not in the table's order.

Column: 12890_2024_Article_3444.nxml-Table_1-Gene
Genes (11): CHRNA3, CYP2A6, FAM13A, FLT1, GYPA, HHIP, NFKBIA, NRXN1, STAT3, TLR5, TNF
